Paper: PMC12288352
Gene lists read by software from the paper's tables and supplementary files (Rummagene). Names were converted to human gene symbols, whatever the organism studied; row order is not kept.

Column: Table_1.docx-1-Gene_Names
Genes (132): ABCB10, ADGRE1, ALDH3A2, AMIGO2, ANP32A, ASB2, ASH1L, BHLHE41, BMX, BRSK1, C2orf15, C7, C8orf48, CAMK1, CCDC181, CENPV, CHCHD7, CLDN23, COL5A2, CTNS, DCXR, DEPP1, DIRAS3, DOC2B, DPH6, DQX1, EIF3H, EIF4B, EPS8, EVI2A, F13A1, FAM149B1, FAM161B, FAM32A, FAXDC2, FGGY, FKBP5, FNDC1, FTSJ1, GALNT18, GAREM1, GBP7, GGA2, GLOD4, GPN3, HLA-DRB5, HSDL1, HYAL3, IDS, IPO5, KDM3B, KLHDC1, KLHDC3, KLHL29, LDLRAP1, LIMA1, LSR, MAGIX, MAMDC4, MAP1LC3A, MAPKBP1, MARS1, METTL1, MILR1, MSH2, MYG1, NCKAP1L, NDRG1, NPC2, NSMCE2, NTRK3, NXF1, PABPC1, PALD1, PAQR8, PDGFB, PIK3R1, PKDCC, PLCE1, PLEKHM3, PLK1, PLOD3, PLPP5, POMT2, PSPC1, PTAFR, PTGES, PTPN12, RAC3, RAD21L1, RANGAP1, RBBP5, RBM14, RFT1, RGS5, RIPK3, RPS20, SBF2, SCARA3, SLC29A2, SLC44A2, SLC66A3, SLX4, SNAP25, SNRPA1, SNX32, SNX8, SP4, SREBF2, SRSF12, SYNE2, TFPT, THAP12, TMEM198, TMEM260, TNN, TOMM20, TRIM4, TTC27, UBB, USP35, USPL1, VAMP3, WDR62, WIF1, XPNPEP1, XPO7, ZCWPW1, ZNF426, ZNF653, ZNF667, ZNF701

Column: Table_1.docx-3-Gene_Names
Genes (178): ABCF3, ACBD3, ACIN1, ADM5, AGTPBP1, AK8, ANKRD11, AP3S1, ARAF, ARHGAP18, ARHGEF10L, ARL2, ARL6, ARMC10, ARPC2, ARRDC4, ASAP3, ATG2A, ATN1, ATP11B, ATP13A2, ATP6AP2, ATP6V1H, BAHD1, BFSP1, BIN1, BRF1, C1GALT1C1, CAAP1, CBFA2T3, CCDC32, CCPG1, CD44, CDC25B, CDC42EP2, CDIP1, CDK7, CLASRP, CNOT12, CNTN3, COL5A3, CSNK1D, DBR1, DENND2A, DENND6B, DGKD, DGUOK, DHRS7B, DHX29, DKK3, DLG4, DNAJC10, ECHDC2, ELOVL4, EXOC8, F10, FCER2, GABBR1, GCLM, GLG1, GLUD1, GPR146, GRINA, GTF2E1, HMCN1, HPSE2, IL27, INPPL1, IRAK1BP1, ITGA7, KCNIP3, KCNQ4, KCNS3, KIAA0513, LDLRAD3, LNPK, LYRM7, MAGIX, MANSC1, MBD6, MDM2, MED15, MEIS3, METTL13, MGP, MGRN1, MIB2, MRE11, MRPL4, MRPS25, MST1R, NACAD, NCKAP5L, NCOA5, NID1, NISCH, NOTCH1, NPY1R, NTNG1, OAZ2, OLFML2A, OSGEP, PACS1, PANK4, PAPSS1, PBX2, PDGFC, PELI2, PHPT1, PIK3C3, PLEKHM3, PLGRKT, PNCK, PNPLA7, PRDX4, PRSS53, PSMD14, PTP4A1, PUS3, PWWP3A, PXMP2, RAD9A, RAI1, RHOT2, RUNDC3B, RWDD2A, SAFB2, SAP25, SDR39U1, SF1, SGSM2, SH3BP5L, SLC12A4, SLC25A51, SLC2A8, SLC37A4, SLC38A7, SLC39A9, SLC8A2, SMAP1, SMG6, SMIM15, SNRPA1, SRCAP, SRI, SRRT, STAMBPL1, STIM1, SYAP1, TACR1, TAOK2, TBC1D16, TBCK, TCEAL8, TEPSIN, TGS1, TJAP1, TMEFF1, TMEM259, TMEM45A, TMEM50A, TNFRSF10A, TNK2, TOPORS, TRIM13, TSC2, TYMS, UBE2O, URGCP, USP40, VPS13A, XRCC3, YIPF5, YTHDF2, ZFP3, ZMAT3, ZNF335, ZNF449
